Source: Rummagene, which extracts columns of genes from supplementary tables. Genes are given as human symbols even where the study used another organism, and not in the table's order.

Genes (1254): GRB2, GJA8, SNX10, MRPL15, RPS27L, H6PD, COP1, GRHL3, AKAP10, SKIC2, AKAP4, ATP5F1E, KRTAP5-6, CIBAR2, CEP250, CPN1, TRAF7, CCNDBP1, CD151, ZNF416, CRYAB, ZMAT3, B4GALNT1, UQCRFS1, IPO13, ZFP30, TBC1D9B, UBE2B, SLC17A2, LRP1B, SMG8, GGPS1, TMEM125, SSTR3, GNG3, TRAPPC12, C4orf33, NELFCD, KIF17, TXNDC2, ARHGEF39, THBS4, RNF7, SLC28A1, SVBP, EGLN1, LTBP3, ACYP2, ITFG1, SYNDIG1, CDC50B, VAMP7, SEMA4C, NHLRC3, BSX, HMGN3, ZSCAN2, PSKH2, KRT15, UROS, MYBPC1, CMPK1, CEP78, PAQR9, PPP1R21, TKTL1, SLC22A1, CCN4, WDR77, SLC18A1, HSPG2, UBE2G1, DYNLL1, PDCD7, KLHL34, TAS2R41, OR2AE1, SELENOT, MINDY2, ALG10B, ZNF343, SLC10A2, BPIFB4, ACBD4, PIWIL2, FRY, APOBEC1, LHPP, OR52D1, BTBD10, TTC16, TLX3, FRAT1, CFAP161, CDC16, MFSD11, OR2V2, MEA1, NLRP9, A4GNT, SELENOW, SIL1, INF2, CAVIN1, CBR1, CST11, LRFN2, CCNI2, PSMB2, PPP1R17, ADGRF1, INPP5A, PROZ, H1-8, NWD2, RSPH1, MUC4, WFDC5, TK2, NOX1, UBE2E2, TSLIG3B, MMP1, ATP6V1H, PIP4K2B, GON7, SDHB, SIGLEC6, LCE4A, DCTN2, MBOAT4, ELMOD2, NDUFAF5, FXR2, EEF2K, ITGB1BP1, STARD7, C18orf32, KLHL40, TSHR, BNIPL, FKBP3, UBE2N, ERAP1, DCAF4L2, FAM47C, GPR83, COL10A1, PYGO2, GIPC2, SLC24A3, PNMA5, ATP1A4, ARMC10, ANXA5, ZDHHC7, NQO1, TSEN15, MST1R, FABP7, RAD54L, P4HB, SOX1, COPS7B, LPO, SNUPN, BFSP2, HIKESHI, PCBP2, DCC, NOD2, FAM131B, ATP5F1A, SUMF2, FAM219B, ANKRD40, MED29, DNASE2, LETM2, CD81, GDF9, CDC50A, PDCL, PACS1, KRT35, CEBPA, PSG4, CD5L, GLB1L3, OR1I1, ARV1, EPHA1, RNF220, TMEM60, DNAAF10, HGSNAT, USP33, FXYD7, MAGED1, YWHAH, OR1L8, RBM45, TMEM230, GJB1, TP53AIP1, GREB1, IL9, HINT3, ABCG2, PAFAH1B2, SPG21, CHRNB2, DTD2, AK1, WASL, OR52B6, NDUFA9, GTF3A, AFF3, CRB2, KRT7, CLUL1, MSC, CDCP2, SLC46A3, DESI2, ABCB5, THTPA, TMEM40, ISCU, SMIM19, LRP2, HOXB9, PENK, SLC25A11, UBE2K, PLAAT2, UXS1, GNG4, PSORS1C2, UBL4A, SEC24C, DNER, OR2K2, LILRA5, OSGEPL1, PNMA1, ITGA7, RNF141, POU5F1B, IL1RAP, C15orf40, GPR119, ALK, IL38, FBXO39, GPBP1L1, DDN, TNFRSF11B, UPP2, INO80C, STX1B, TLE6, B4GALT7, GRM8, DAND5, GIPC1, NAB1, STRC, SRI, VOPP1, KRT71, TSN, ARL6, ATL3, CHRNA10, PPM1E, TPRX1, TRIM10, TMPRSS7, DBR1, PPA1, IFNLR1, CAMK2G, TRIM7, IFT74, MGAT5B, NPY1R, RET, HS3ST5, IZUMO2, YWHAE, MUC16, PGLYRP3, FAM161B, SLC60A2, OR6B1, SMIM7, ATP10B, DCST2, VLDLR, CLCNKB, TMEM184B, ERVH48-1, CSMD2, SSPN, NDUFB3, HMGCS2, MAB21L3, TRAM1L1, SLC25A40, DCLRE1B, SH3GL2, XRCC2, IL17RE, WFDC10B, OR1F1, TTLL10, DNAI1, GRAMD4, KRTAP4-5, MAPK3, QNG1, MROH6, C1QBP, APH1A, GOLPH3, ZNF365, SMIM14, ZER1, AMFR, TMEM268, MSRA, SLC15A4, TCEA1, INTS10, DNAJB11, CEP19, EME1, GALNT11, HHIPL2, SLC17A8, CISD2, OR1M1, BPIFB2, POFUT1, STK11, OR2J3, CCDC85A, MATN4, PCMT1, CYP4X1, RMDN1, RPP30, LMO4, KLK14, VPS37A, XDH, RHBDL3, TRMT2B, AP1M1, HSPB7, KRT9, NPM1, MEGF11, SIRPB1, THAP12, AP3S1, RER1, DPEP1, TMEM182, TMEM132B, SIGLEC12, USP39, DHRS7C, PSMD12, MPPE1, NDUFB2, CTSA, MTX2, HNMT, FKBP6, SDHC, SLC22A7, MYCBPAP, UBE2A, EXT2, H2AP, CPNE7, CDS1, PRAME, GPR26, DPP8, ZBTB4, PSEN2, TAFA3, GTF2I, PSMA5, MRPS5, MOB1B, ADGRG4, MRPS16, GARIN4, RMND5B, ABCG8, STAG3, CHRAC1, ILDR2, APOL4, ADAM15, SLAMF9, ST3GAL2, TINAGL1, TIE1, CYP4A11, BCO1, BRAP, STRA6, GIN1, NPR3, ADGRG2, SLC15A1, MAGEF1, HPF1, RBM43, SERPINA11, TFAP2B, TRIM8, RLN1, ANO1, TMEM254, PKHD1, DMTN, FEM1A, VWA7, PNOC, THOC7, TMPRSS6, LYPD4, NME4, LZTR1, CYB5R2, CISH, KIF1C, COL26A1, CARS2, NMNAT1, NPTN, YPEL4, NOXRED1, IL12A, PDCL3, RAD1, SLC30A4, SEMA5B, GHRH, SLC25A47, PABPN1, SEC14L4, CHRNA4, PITHD1, B3GNT4, SACK1D, SLC25A33, OR2Z1, PLA2G12B, RHOQ, ACAD10, PIR, TEFM, OR5D18, HSPB8, RNF11, SLC22A11, OR2T34, OR6P1, KAT2A, C6orf15, DNAJC15, FAIM, ACER1, MSRB2, FTSJ1, ALG5, TOX3, DSG3, AGA, TBC1D23, GRB14, KCNE5, LHB, ANGPTL2, PFDN4, RGN, ZDHHC22, MEMO1, PRPH, MUCL1, ZMYM3, DENR, BIRC7, RWDD3, SUSD3, BEST2, RNF112, AQP8, C1orf198, SLC5A11, TMEM248, PRG3, OR51L1, RGL2, MED12L, MRPS35, MAP1LC3C, CNTN6, NIPSNAP3A, CACNA1F, NGEF, ADRM1, PAIP1, PISD, ABCA13, MRPL19, ANGPT1, CLPX, SPACA4, POP5, TEX28, NR2F6, DDX19B, ZNF417, MED4, CD8B, LGALS4, KCNB1, CREG2, HAL, AGO1, NLRP5, PFKFB4, EI24, SLC25A43, RPS25, ANXA7, HTR3A, HMHB1, PAIP2, WFDC3, VPS50, AURKC, OR2L13, ASPRV1, TNFSF14, THY1, GLIS3, ZC3HAV1L, ANXA11, RPP14, LRRC36, CDS2, CACNG4, LPA, IMPACT, TG, HS2ST1, ANKRD40CL, HOXB13, CAMK1G, NEK7, CHRND, YIPF4, TEX29, GPR179, NINJ2, KRT80, KLK6, ALPG, ATP6V0B, OR4X2, LTBP4, ECRG4, CES2, DNPH1, OC90, MUCL3, BHLHE41, FMOD, LAMB2, KLHL5, MCTS1, ZNF337, SPTB, DNAH9, VKORC1, PLXNB2, UHMK1, OR4D5, ADRB2, DRG2, PCNA, ANKRD42, BANF2, PPIC, CREB3L3, COQ7, MSTO1, SNX6, ZNF169, ZNF419, MAL2, CLCN1, TMEM64, RGP1, SNX33, SSTR1, ACSM1, GATM, OR8I2, RAB1B, COMMD3, TYMS, CATSPERT, PMS2, RSPH3, LHFPL7, COX18, UPK2, MRPS30, TAS2R1, NCR3, OR2H2, FCAR, PARP9, DEFA6, ADAMTS19, LYRM7, ATP5PB, GATD1, SERAC1, SYT12, RAB35, PDYN, BTBD1, DEGS1, NSG2, KIAA0319, CHRNG, LRTM1, POMGNT1, TEKT1, PROM2, MAP7D2, C6, CACNA2D2, MEAF6, CFAP61, TMEM270, DOCK6, NDRG2, BCL2L14, RAET1G, AQP1, GRM7, ATP6AP1, OR5A1, VAPB, COMMD6, MAP4K3, CFAP65, ZKSCAN2, ZNF563, DGKK, SLC4A3, TCHH, OTUD1, F2, OR5L1, RGS7BP, LSM1, GUCD1, ZNF76, DELE1, ZNF445, PKP2, C7orf25, SYT2, NPR2, SP6, SCARB2, CD164, EFEMP2, MESD, IL15RA, NEDD8, MX2, RFPL4A, SH3PXD2A, MYL4, SLITRK5, IL24, MAN1A2, REEP5, EPM2A, MUC21, COPS4, STS, MAGEB3, RAB22A, KRT33B, RTL6, FOXN2, NECTIN4, TSR3, PPP3CB, SNX5, OR10V1, ABCB11, AGXT2, PPEF2, STX6, KRT6B, GPR78, IP6K3, METTL6, MYO1A, ARSL, IL17F, ACTR1B, KLHDC2, RPN2, CHID1, GPR139, GGCT, C22orf39, PPP1R3C, ZNF813, GSTK1, ERH, OCIAD1, REPIN1, MCUR1, XTBD1, GPN1, NUDT5, MED26, LCMT1, R3HDM1, ZNF211, RHO, CCDC43, TMEM217, PLXNB3, ELP6, IL36RN, LECT2, HEATR5A, KLHL21, OPTN, GZMM, CALHM1, NAXE, ZXDB, RPL27, MAN2B2, HTR1D, EGR3, PIF1, ILRUN, OR8B8, KCND1, UBE2D2, TACSTD2, PIGT, MOCS2, MCAM, GARIN5B, SCT, SUMO3, GSC, TPST2, UNC50, FLNA, RNPEP, IKBKG, COL11A1, SEC61A1, PIGS, CPE, PPP3CA, CXCL6, MAGEB6, PIGM, GEMIN6, GAPDH, CALR, JAM2, SMYD2, GATA1, LEP, ZHX3, UBAC1, PRRC1, TMEM245, LAMA1, COQ3, VPS29, ZNF503, DNAAF2, NUGGC, CDKN2AIP, LASP1, ACBD6, HAS2, FREM1, PSMC6, CES5A, LAMP1, ARMC1, SLC5A9, ALKBH5, PINK1, MMP20, FBXO24, ATXN7L3, SLC44A4, SNF8, LRRTM1, NLRP10, S100P, PPP2R5E, ANKS1A, FAM170B, OR2AG1, AP3B1, NOX3, SLC25A2, SIRPD, PTPRN2, GXYLT1, SLC45A2, TBXT, NUTM1, BOLL, MAPK9, NOTCH3, FRAS1, SCOC, RAB5IF, NMUR2, ZNF474, COA5, TRPV5, THEM4, DBF4B, ACADVL, IL25, EPSTI1, JPH1, FSCN3, PIGX, LNPK, PSMD14, TOB2, PIGK, GZMH, TLE5, WASHC3, NLRP6, PLD2, MALL, MTCH2, LAMTOR1, PIGY, KLHL11, CNN3, RBM28, OR1N1, WDR5, STX7, FGF23, CCNYL1, ARC, DOK1, ACTR10, DAG1, BCL2L15, POLR2J, PRDX4, NOTCH1, KIAA1191, PLPP1, SYNPO, LY6G5C, LIMD1, RPRD1B, AMOTL2, CRB1, PADI6, CCND2, PDSS2, GPRIN2, PEX26, OR2AT4, CCR9, CCDC127, LFNG, YWHAB, CA6, GDE1, SNCG, GPLD1, FBXL4, JTB, TMEM126A, SFRP1, OR2B11, SAG, BLTP2, AOPEP, ZNF385C, TMEM147, ETV2, MIP, S100A14, RNPEPL1, TROAP, FLRT1, TCEAL5, RIBC1, TTC39A, FDX1, ARL2BP, HOXD9, COX7C, FAABTP, OR6T1, TFDP1, UQCRQ, GALNT17, C11orf24, ADAMTSL1, GMCL1, OR2T10, COL6A6, TMTC4, VEGFB, TTC19, NR2E3, GABRP, OR6F1, FSHR, MMP27, TLE1, NPY5R, KLHDC9, CNGA4, AKIP1, TCEA3, MAP3K9, MRPL18, PIP4P2, ABHD10, KCNA10, TLL2, KPNA4, OR2D3, AMHR2, TIMM13, E2F8, CYB5D2, GPR180, RNF167, CIB3, NDUFC1, OR51G2, OR56A4, PAFAH1B1, LHFPL3, FAM20B, KCNJ16, HDHD3, HAUS3, RRAS, TRIM63, KLHDC3, PEA15, GPAA1, ERLEC1, TGM3, SPRING1, CST3, SOAT2, SNRPG, SNTB2, TLN1, RDH8, RP1L1, INTS15, A1CF, BRSK1, MMP28, H2BW1, MTX3, KRTAP12-2, TMEM200A, SLC35A3, PRDM7, OSTM1, RAB28, MRPS18B, SLC25A20, PLXND1, KLHDC7B, POMT1, MFNG, SOBP, PTPA, POLR2L, HSH2D, EPDR1, SST, TMEM14A, SLC66A3, SGMS1, PON2, SLC38A5, POU5F2, PDZK1, KRT76, FGF1, CHCHD2, OSTC, RDH5, LETM1, NDFIP1, HNRNPCL1, TLE2, TMED2, SFXN4, CDH26, ABCA2, CRK, REXO2, SNAP25, ELOVL1, ZFP14, ILDR1, ISM2, OR52M1, CIRBP, C9orf85, MRPL22, NGRN, FASLG, RTL8A, HSD17B2, REEP3, TUBGCP3, RAB2A, TSSK6, CRYZL1, TPRA1, CCN6, SNRPA, DTWD2, ADK, SNX17, CYB5R3, TAC3, TRH, ATP6AP2, CRP, SERPINA12, SLC25A16, CELA1, ZFAND6, MAPKAP1, TXNDC15, CCM2, ASIP, APOM, TOMM22, MAPKAPK5, RTL8C, LDOC1, TMEM41B, UBE2G2, GPR108, BPNT2, IL27, OR1K1, PSMD13, CD58, HACD3, P2RY6, CASR, ING2, IGFL1, PKD2L1, PNPLA5, FTH1, DRC3, MYH7, SLC26A9, IL23A, OR52B2, NR6A1, MTMR3, OR10AD1, OR56A1, ACTRT1, MYL9, IL20RA, IFIH1, ATRAID, IMPA2, MYOM1, G6PC3, STRIP1, SRP14, NTF3, COMMD8, YIPF3, TAS2R38, VWA3A, DRD3, PSMD3, MSH3, XAF1, FSD2, SRXN1, ANKRD46, PTPRN, GABRA6, SDHD, ZDHHC3, NDUFV2, GRSF1, AJAP1, EHD2, HIF1AN, ROPN1L, ALKAL2, DHRS4L2, FER1L6, RBBP9, CIAO1, ZFHX3, RHOXF1, CHURC1, TMEM14B, LCT, ERI3, OR52R1, PFN2, DPP6, ALAD, TBC1D21, TNS1, HAUS4, HTR5A, RTN2, NDST1, BMERB1, TCTA, AICDA, MTMR12, NT5C3B, TPGS2, CRYM, AMER3, OSGEP, SFTPB, ANKRD24, KHDC3L, ALDH5A1, TSPO2, NKAP, CRIP2, UXT, ITM2A, CDK2AP1, RRAGA, WFDC12, SAMD15, GLTP, PKLR, SLITRK1, TCP11, MCEE, IL36G, CDHR1, MORN2, MINAR1, TULP1, CSPG4, NEUROD6, RASSF3, ZNF605, ZNF488, AGBL4, CHCHD1, ODF1, PIWIL1, RNASE13, SFRP2, BCAP29, KCNH1, ADGRA2, ACKR5, C7orf57, MRPL44, CCL1, PPP1R14D, NUDT3, NLRP4, LGALS14, ICMT, LYPLA1, SNX12, EIF2B1, SNX15, POLR2H, FFAR2, KRTAP10-7, DNAI2, CDO1, NACAD, PBX2, OR8S1, KRT17, LRRC3B, SP7, ARFIP2, TUBG2, LRRC28, CORIN, GSTP1, APOL5, ERMP1, MGAT4B, CCPG1, GSR, PPCS, TNPO2, UQCC2, GNAL, FAM194C, KBTBD7, DEFB121, MIF4GD, RINT1, LSM10
Column: pone.0059962.s001.xls-Table-Unnamed_2
Caption: with weight change at 6 months post-transplantation (Tables 2 and 3, Figure 1, and **Table S1**)  Expression p-values and q-values for 1936 significant probe sets. Expression p-values and q-values for 1936 probe sets whose expression levels were significantly (p<0.05, multivariate regression model controlling for race and gender) associated with weight change in 26 kidney transplant recipients.(XLS)  Click here for additional data file

Genes (37): IGFL1, PNOC, REPIN1, MTCH2, GPLD1, NDUFB6, TFAP2B, TAS2R38, PDYN, PINK1, ACADVL, PNPLA5, SERPINA12, ACADM, SERPINA11, LCT, TPRA1, ACSM1, MBOAT4, SLC18A1, NPY1R, DRD3, APOM, CHRNB2, VLDLR, DRD5, NPY5R, CHRNA4, INTS1, CST3, ILDR2, G6PC3, LPA, H6PD, ASIP, CPE, CYP4A11
Column: pone.0059962.s002.xls-Sheet1-Table_S2_Top_ranked_genes_associated_with_keyword_concepts
Caption: and diabetes were clustered tightly together based on their associated genes in the literature (**Table S2**)  Top ranked genes associated with keyword concepts. Genes were ranked according to the number of associations they had with keyword concepts above a score threshold of 0.1. Scores above 0.2 generally suggest an explicit link between the keyword and gene, whereas a score between 0.1 and 0.2 generally suggests an implied relationship between the keyword and gene.(XLS)  Click here for additional data file

Genes (7): ZC3HAV1L, APOM, LCMT1, SMYD2, CPE, DAG1, MAPK9
Column: pone.0059962.s003.xls-Sheet1-Unnamed_2
Caption: correlated using Pearson product correlation to the microarray results. These results are displayed in **Table S3**  Pearson correlation coefficients between microarray and qPCR. Pearson correlation coefficients between microarray and qPCR for the top five lowest p-value genes, two target genes of interest, and a reference gene. qPCR was conducted on RNA extracted from adipose tissue samples from the same subjects (using the Trizol method), and cDNA was made using a commercially available kit. qPCR was done using the Taqman® method on the Lightcycler®480.(XLS)  Click here for additional data file

Paper: PMC3609773
